Paper: PMC4157572
Source: Rummagene, which extracts columns of genes from supplementary tables. Genes are given as human symbols even where the study used another organism, and not in the table's order.

Column: v1.xml-Table_1-Gene_Symbol
Genes (12): AMPD2 ARL6IP1 DDHD2 ENTPD1 ERLIN1 FLRT1 KIF1C NT5C2 PGAP1 RAB3GAP2 WDR48 ZFR

Column: v1.xml-Table_1-LocusNomenclature
Genes (15): AMPD2 ARL6IP1 ARSI DDHD2 ENTPD1 ERLIN1 FLRT1 KIF1C MARS1 NT5C2 PGAP1 RAB3GAP2 USP8 WDR48 ZFR
